Paper: PMC11837329
Gene lists read by software from the paper's tables and supplementary files (Rummagene). Names were converted to human gene symbols, whatever the organism studied; row order is not kept.

Column: fcaf060_supplementary_data.pdf-0-Name
Genes (62): AARS1, ABCD1, AFG3L2, AIFM1, ALS2, AP5Z1, APOE, APP, ATL1, ATP13A2, ATP7A, BSCL2, CACNA1A, CHMP2B, CYP27A1, CYP7B1, DCAF8, DCTN1, DHTKD1, DNAJB2, DNAJC13, DNM2, DNMT1, DST, DYNC1H1, EGR2, EIF4G1, ELP1, FA2H, FBXO38, FBXO7, FGD4, FGF14, FIG4, FUS, GBA1, GDAP1, GIGYF2, GJB1, GJB3, GNB4, GRN, HARS1, HK1, HSPB1, HSPB3, HSPB8, HSPD1, IGHMBP2, INF2, ITPR1, KCNA1, KCND3, KIF1A, KIF1B, KIF1C, KIF5A, L1CAM, LITAF, LMNA, LRRK2, WASHC5

Column: fcaf060_supplementary_data.pdf-1-LRSAM1
Genes (64): MAPT, MED25, MFN2, MME, MPZ, MTMR2, NAGLU, NDRG1, NEFL, NGF, NIPA1, NTRK1, PARK7, PDK3, PINK1, PLA2G6, PLEKHG5, PLP1, PMP22, PRKCG, PRKN, PRNP, PRPS1, PRX, PSEN1, PSEN2, RAB39B, RAB7A, REEP1, SACS, SBF1, SBF2, SCN11A, SCN9A, SETX, SH3TC2, SIGMAR1, SLC2A1, SLC5A7, SNCA, SOD1, SPAST, SPG11, SPG7, SPTBN2, SPTLC1, SPTLC2, SQSTM1, SURF1, SYT2, TARDBP, TBK1, TFG, TGM6, TH, TREM2, TRIM2, TRPV4, TTBK2, VCP, VPS35, WNK1, YARS1, ZFYVE26
